Paper: PMC8657607
Source: Rummagene, which extracts columns of genes from supplementary tables. Genes are given as human symbols even where the study used another organism, and not in the table's order.

Column: Table_1.xlsx-S4-Unnamed_1
Caption: Samples and patients with incomplete clinical information were excluded, and conformers are shown in **Table S1**  Click here for additional data file
Genes (20): ALDH1L1 CCR6 CD163 CD3D CD68 CD86 GATA3 GFAP HLA-DPB1 IL2RA KIR2DL1 L1CAM MBP MPO MS4A1 PARP1 PECAM1 PROM1 STAT3 TSPO

Column: Table_1.xlsx-S4-Unnamed_2
Caption: Samples and patients with incomplete clinical information were excluded, and conformers are shown in **Table S1**  Click here for additional data file
Genes (19): CADM1 CCL2 CD19 CD3E CD4 CDH5 CEACAM8 CSF1R CXCR3 DCLK3 HLA-DQB1 IL17A IRF5 KIR2DL3 MBTPS2 OPALIN STAT6 VSIG4 WIF1

Column: Table_1.xlsx-S4-Unnamed_3
Caption: Samples and patients with incomplete clinical information were excluded, and conformers are shown in **Table S1**  Click here for additional data file
Genes (18): CCR6 CD3G CD44 CD79A CLCC1 FOXP3 HLA-DRA IL10 ITGAM KIR2DL4 MS4A4A NTSR2 PTGS2 RBFOX3 RTN4 STAT5A TBX21 VWF

Column: Table_1.xlsx-S4-Unnamed_4
Caption: Samples and patients with incomplete clinical information were excluded, and conformers are shown in **Table S1**  Click here for additional data file
Genes (14): AIF1 CCR7 CCR8 CD2 CSPG4 CXCR3 GFAP HLA-DPA1 HMOX1 IL13 KIR3DL1 NOS2 STAT4 VCAM1

Column: Table_1.xlsx-S4-Unnamed_5
Caption: Samples and patients with incomplete clinical information were excluded, and conformers are shown in **Table S1**  Click here for additional data file
Genes (11): A2M ARG2 CCR6 CD1C KIR3DL2 MAP2 PDGFRA SCAMP3 SOX9 STAT1 STAT5B

Column: Table_1.xlsx-S4-Unnamed_6
Caption: Samples and patients with incomplete clinical information were excluded, and conformers are shown in **Table S1**  Click here for additional data file
Genes (11): APOLD1 BHLHE40 CD40 CXCR3 IFNG KIR3DL3 NES NRP1 OLIG2 SLC16A1 TGFB1

Column: Table_1.xlsx-S4-Unnamed_7
Caption: Samples and patients with incomplete clinical information were excluded, and conformers are shown in **Table S1**  Click here for additional data file
Genes (10): ACAT2 CD74 CD80 FLT1 FUT4 ITGAX KIR2DS4 MARK4 TNF TNFRSF8

Column: Table_1.xlsx-S4-Unnamed_8
Caption: Samples and patients with incomplete clinical information were excluded, and conformers are shown in **Table S1**  Click here for additional data file
Genes (6): ADAMTS4 CD86 CD93 CDH5 ENO2 TM4SF1

Column: Table_1.xlsx-S4-Unnamed_9
Caption: Samples and patients with incomplete clinical information were excluded, and conformers are shown in **Table S1**  Click here for additional data file
Genes (5): ABCA1 CIB1 LHFPL3 NANOG SYP

Column: Table_1.xlsx-S4-Unnamed_10
Caption: Samples and patients with incomplete clinical information were excluded, and conformers are shown in **Table S1**  Click here for additional data file
Genes (5): ACTG1 ARMH4 CIITA NES NFIA

Column: Table_1.xlsx-S4-Unnamed_11
Caption: Samples and patients with incomplete clinical information were excluded, and conformers are shown in **Table S1**  Click here for additional data file
Genes (5): AFAP1L2 CDO1 CREM S100B SOX2

Column: Table_1.xlsx-S4-Unnamed_12
Caption: Samples and patients with incomplete clinical information were excluded, and conformers are shown in **Table S1**  Click here for additional data file
Genes (5): AMOTL2 C5AR1 CNTN4 CYBB THY1

Column: Table_1.xlsx-S4-Unnamed_13
Caption: Samples and patients with incomplete clinical information were excluded, and conformers are shown in **Table S1**  Click here for additional data file
Genes (5): ACSL6 ANGPTL2 COBL CYTH1 MSI1

Column: Table_1.xlsx-S4-Unnamed_14
Caption: Samples and patients with incomplete clinical information were excluded, and conformers are shown in **Table S1**  Click here for additional data file
Genes (5): ADCYAP1R1 APOD DCN DOK3 PROM1

Column: Table_1.xlsx-S4-Unnamed_15
Caption: Samples and patients with incomplete clinical information were excluded, and conformers are shown in **Table S1**  Click here for additional data file
Genes (5): AGT ARL4A DLX1 DSE FUT4

Column: Table_1.xlsx-S4-Unnamed_16
Caption: Samples and patients with incomplete clinical information were excluded, and conformers are shown in **Table S1**  Click here for additional data file
Genes (5): ALDOC ASIC1 DLX2 EMB L1CAM

Column: Table_1.xlsx-S4-Unnamed_17
Caption: Samples and patients with incomplete clinical information were excluded, and conformers are shown in **Table S1**  Click here for additional data file
Genes (5): ANLN ATCAY CYRIA DLX5 THY1

Column: Table_1.xlsx-S4-Unnamed_19
Caption: Samples and patients with incomplete clinical information were excluded, and conformers are shown in **Table S1**  Click here for additional data file
Genes (5): ARHGEF26 BIN1 DPYSL5 FOSL2 POU3F2

Column: Table_1.xlsx-S4-Unnamed_20
Caption: Samples and patients with incomplete clinical information were excluded, and conformers are shown in **Table S1**  Click here for additional data file
Genes (5): ATF3 FPR3 KDR LRRC75A OLIG2

Column: Table_1.xlsx-S8-Table-S8_Differential_expression_immune_genes
Caption: Samples and patients with incomplete clinical information were excluded, and conformers are shown in **Table S1**  Click here for additional data file
Genes (537): A2M ABCC4 ACKR1 ACKR3 ACTA1 ACVR1C ADGRE5 ADM ADRB2 AEN ALAS2 ALB ANGPT1 ANGPTL1 ANGPTL2 ANOS1 ANXA11 APLN APLNR APOA1 APOBEC3C APOBEC3F APOBEC3G AQP9 AR ARHGDIB ARRB1 AVP AZU1 BCL10 BCL3 BDNF BIRC5 BLNK BMP2 BMP7 BMP8B BMPR1A BPHL BPI BST1 BST2 BTK C2 C3 C3AR1 C5AR1 CALCRL CALR CARD11 CARTPT CASP3 CBL CCK CCL19 CCL2 CCL28 CCL3 CCL3L1 CCL4 CCL4L2 CCL5 CCN1 CCN2 CCR1 CCRL2 CD14 CD22 CD24 CD247 CD274 CD276 CD4 CD48 CD7 CD72 CD74 CD86 CD8A CDK4 CDK6 CDNF CEBPB CHGA CHGB CIITA CLCF1 CLEC7A CMKLR1 CMTM3 CMTM6 CORT CRABP1 CRH CRHR1 CRHR2 CRIPTO CRLF1 CRTAM CSF1 CSF1R CSF2RA CSF2RB CST7 CTF1 CTSC CTSL CTSS CX3CR1 CXCL10 CXCL11 CXCL16 CXCL2 CXCL3 CXCL5 CXCL8 CXCR4 CXCR5 CYBB DEFA1 DEFA1B DEFA3 DOCK2 DUOX1 DYRK3 EBI3 EDNRA EDNRB EGFR EIF2AK2 ELF4 ELN ENDOU ENG ERAP1 ERAP2 ESRRG ETS1 F2R F2RL1 FABP4 FABP6 FAS FCER1G FCGR1A FCGR2B FCGR3A FCGR3B FCGRT FGF11 FGF12 FGF13 FGF14 FGF17 FGF22 FGF9 FGFR2 FGFR4 FLT3 FLT3LG FPR1 FYB1 GAL GBP2 GDF10 GDF15 GEM GH1 GHRHR GIPR GNRH1 GPR183 GREM1 GREM2 GRN GRP HCK HCLS1 HCST HDGFL3 HFE HGF HLA-A HLA-B HLA-C HLA-DMA HLA-DMB HLA-DOA HLA-DPA1 HLA-DPB1 HLA-DQA1 HLA-DQA2 HLA-DQB1 HLA-DRA HLA-DRB1 HLA-DRB5 HLA-E HMOX1 HRH2 HSPA1A HSPA5 HSPA6 ICAM1 ICAM2 ICOSLG ID1 IFI16 IFI30 IFI6 IFIH1 IFNAR1 IFNGR1 IFNGR2 IGF2 IGF2R IGSF6 IKBKE IKBKG IL10RA IL10RB IL11RA IL13RA1 IL13RA2 IL15 IL16 IL17D IL17RA IL17RD IL17RE IL18 IL18R1 IL1B IL1R2 IL1RAP IL20RA IL27RA IL2RG IL33 IL33R IL34 IL3RA IL6R ILK INHA INHBB IRF5 IRF8 IRF9 ISG15 ITGAL ITGAV ITGB2 JAG1 JAG2 JUN KDR KIRREL3 KITLG KL KLKB1 KLRK1 KRT1 LAT LAT2 LCN10 LCN12 LCN15 LCN6 LCN8 LCNL1 LCP2 LEAP2 LEFTY1 LEPR LGR5 LGR6 LIF LIFR LILRB2 LIMS1 LST1 LTB4R2 LTBP1 LTBP2 LTF LY86 LYN LYZ MADCAM1 MAFB MAL MAP4K2 MAPK8 MARCO MASP1 MASP2 MAVS MBP MC1R MC4R MCHR1 MDK MET MIA MICB MMP9 MPO MR1 MSR1 MSTN MYDGF NAMPT NCF4 NEDD4 NFAM1 NFATC2 NFATC4 NFIL3 NFKB1 NFKBIE NGFR NHEJ1 NMB NODAL NOS1 NOS2 NOTCH2 NPPB NPPC NPR1 NPY NR1I3 NR2C1 NR4A1 NR4A2 NRAS NRG1 NRG3 NRG4 NRP1 NRP2 NTS NUDT6 OAS1 OASL OLR1 OPRD1 OPRK1 OSM OSMR OXT OXTR PAK2 PAK3 PAK5 PAK6 PCSK1 PCSK2 PDGFB PDGFC PDGFD PDGFRA PDIA2 PENK PGC PGF PI3 PIK3R2 PIK3R5 PLA2G2A PLAU PLAUR PLTP PLXNB3 PMCH PMP2 POMC POU2AF1 PRF1 PRKCB PRKCG PRL PROC PROCR PRTN3 PSMB8 PSMC1 PSPN PTAFR PTGDR2 PTGDS PTGER4 PTGS2 PTH1R PTH2R PTK2B PTN PTPRC PTX3 PYDC1 RAC2 RARA RASGRP3 RASGRP4 RBP4 REG1A RELB RFXAP RGS1 RIGI RNASE2 RNASEL ROBO3 RORC RSAD2 RUNX1 RXFP1 RXRG S100A1 S100A10 S100A11 S100A13 S100A14 S100A16 S100A2 S100A3 S100A9 S1PR2 SAA1 SAA2 SCGB3A1 SCIN SDC1 SDC3 SECTM1 SEM1 SEMA3A SEMA3E SEMA3G SEMA4A SEMA4D SEMA4G SEMA5A SEMA5B SEMA6B SEMA6C SFTPA2 SFTPD SLC11A1 SLC29A3 SLC40A1 SLIT2 SLPI SOCS1 SOCS3 SP1 SP2 SPI1 SPP1 SST SSTR1 SSTR2 STAT1 STC1 STC2 SYK SYTL1 TAC1 TAP1 TAPBPL TCF12 TFR2 TG TGFB2 TGFBR1 TGFBR2 THBS1 THPO TINAGL1 TLR1 TLR2 TLR3 TLR4 TLR7 TMSB15A TMSB15B TNC TNFAIP1 TNFAIP3 TNFRSF10A TNFRSF10B TNFRSF10C TNFRSF10D TNFRSF11A TNFRSF11B TNFRSF12A TNFRSF13C TNFRSF19 TNFRSF1A TNFRSF1B TNFRSF21 TNFRSF25 TNFRSF4 TNFSF10 TNFSF13B TNFSF4 TNFSF9 TPD52 TRAF6 TREM1 TREM2 TRH TRIM22 TRIM5 TUBB3 TXLNA TYMP TYROBP ULBP2 UNC93B1 VAV1 VAV2 VAV3 VCAM1 VEGFD VIM VIP VIPR1 VTN WAS WFDC2 WFIKKN1 WNT5A YTHDF2 ZAP70 ZBTB16 ZC3HAV1

Column: Table_1.xlsx-S9-Table-S9_Immune-related_lncRNAs_and_Expression_profile_of_irlncRNAs
Caption: Samples and patients with incomplete clinical information were excluded, and conformers are shown in **Table S1**  Click here for additional data file
Genes (393): A2M ACKR1 ACKR3 ADGRE5 ADM ADRB2 AEN ANGPTL2 ANOS1 ANXA11 APLNR APOBEC3C APOBEC3F APOBEC3G AQP9 AR ARHGDIB ARRB1 BCL10 BCL3 BIRC5 BLNK BMP2 BMP7 BMP8B BPHL BST1 BST2 BTK C2 C3 C3AR1 C5AR1 CALR CARD11 CASP3 CBL CCK CCL2 CCL3 CCL3L1 CCL4 CCL4L2 CCL5 CCN1 CCR1 CCRL2 CD14 CD22 CD24 CD247 CD274 CD276 CD4 CD48 CD7 CD72 CD74 CD86 CD8A CDK4 CDK6 CDNF CEBPB CIITA CLCF1 CLEC7A CMKLR1 CMTM3 CMTM6 CRHR1 CSF1 CSF1R CSF2RA CSF2RB CST7 CTF1 CTSC CTSL CTSS CX3CR1 CXCL10 CXCL11 CXCL16 CXCL2 CXCL3 CXCL5 CXCL8 CXCR4 CYBB DOCK2 DYRK3 EBI3 EDNRA EDNRB EGFR ELF4 ENDOU ENG ERAP1 ETS1 FABP4 FABP6 FAS FCER1G FCGR1A FCGR2B FCGR3A FCGR3B FCGRT FGF11 FGF12 FLT3LG FPR1 FYB1 GBP2 GDF15 GEM GNRH1 GPR183 GRN HCK HCLS1 HCST HDGFL3 HFE HGF HLA-A HLA-B HLA-C HLA-DMA HLA-DMB HLA-DOA HLA-DPA1 HLA-DPB1 HLA-DQA1 HLA-DQB1 HLA-DRA HLA-DRB1 HLA-DRB5 HLA-E HMOX1 HRH2 HSPA5 ICAM1 ICAM2 IFI30 IFI6 IFIH1 IFNAR1 IFNGR1 IFNGR2 IGF2R IGSF6 IKBKE IKBKG IL10RA IL10RB IL11RA IL13RA1 IL16 IL17D IL17RA IL17RD IL17RE IL18 IL1B IL1R2 IL1RAP IL20RA IL27RA IL2RG IL33 IL34 IL3RA IL6R ILK INHA INHBB IRF5 IRF8 IRF9 ISG15 ITGAL ITGAV ITGB2 JAG1 JAG2 JUN KDR KITLG LAT2 LCNL1 LCP2 LEAP2 LGR5 LGR6 LIF LIFR LILRB2 LIMS1 LST1 LTBP1 LTBP2 LTF LY86 LYN LYZ MADCAM1 MAFB MAL MAP4K2 MAPK8 MARCO MASP1 MASP2 MAVS MBP MC1R MCHR1 MDK MET MICB MMP9 MR1 MSR1 MSTN MYDGF NAMPT NCF4 NFAM1 NFATC2 NFATC4 NFKB1 NFKBIE NMB NODAL NOS2 NOTCH2 NPY NR2C1 NR4A1 NRG3 NRP1 NRP2 NUDT6 OAS1 OASL OLR1 OSM OSMR PAK2 PAK3 PAK5 PCSK2 PDGFB PDGFC PDGFRA PDIA2 PGF PI3 PIK3R5 PLA2G2A PLAU PLAUR PLTP PLXNB3 PMP2 POMC PRF1 PROCR PSMB8 PSMC1 PSPN PTAFR PTGDS PTGER4 PTGS2 PTK2B PTN PTPRC PTX3 RAC2 RARA RASGRP3 RASGRP4 RELB RFXAP RGS1 RIGI RNASE2 RNASEL ROBO3 RSAD2 RUNX1 RXRG S100A1 S100A10 S100A11 S100A13 S100A16 S100A2 S100A3 S100A9 S1PR2 SAA1 SAA2 SCIN SDC1 SDC3 SECTM1 SEM1 SEMA3G SEMA4A SEMA4D SEMA4G SEMA5A SEMA5B SEMA6B SEMA6C SLC11A1 SLC29A3 SLC40A1 SLIT2 SLPI SOCS1 SOCS3 SP1 SP2 SPI1 SPP1 SSTR2 STAT1 STC1 SYK TAP1 TAPBPL TCF12 TGFB2 TGFBR1 TGFBR2 THBS1 THPO TLR1 TLR2 TLR3 TLR4 TLR7 TMSB15A TNC TNFAIP1 TNFAIP3 TNFRSF10A TNFRSF10B TNFRSF10C TNFRSF10D TNFRSF11A TNFRSF11B TNFRSF12A TNFRSF13C TNFRSF19 TNFRSF1A TNFRSF1B TNFRSF21 TNFRSF25 TNFRSF4 TNFSF10 TNFSF13B TNFSF4 TNFSF9 TPD52 TRAF6 TREM1 TREM2 TRIM22 TRIM5 TUBB3 TXLNA TYMP TYROBP ULBP2 UNC93B1 VAV1 VAV2 VAV3 VCAM1 VIM WAS WFIKKN1 WNT5A ZAP70 ZBTB16 ZC3HAV1

Column: Table_1.xlsx-S15-Unnamed_1
Caption: Samples and patients with incomplete clinical information were excluded, and conformers are shown in **Table S1**  Click here for additional data file
Genes (27): BDNF BMP8B CDK6 CSF1R ERAP1 ETS1 FGF9 IFNAR1 IL6R JAG2 LIMS1 NOTCH2 NRAS NRP1 PDGFRA PLAU PTGS2 SP1 STC2 TGFBR1 TGFBR2 TNFAIP1 TNFRSF10D TNFRSF21 TRAF6 TXLNA VAV2

Column: Table_1.xlsx-S20-Table-S20_Differential_expression_mRNAs_for_four_GBM_subtypes
Caption: Samples and patients with incomplete clinical information were excluded, and conformers are shown in **Table S1**  Click here for additional data file
Genes (14): FZD7 ITGA3 KRT8 NFAT5 NGFR OLFM1 PTTG1 RALGAPA1 SHPRH SOX6 TCEA3 TENM2 TULP4 UPP1

Column: Table_1.xlsx-S21-Unnamed_6
Caption: Samples and patients with incomplete clinical information were excluded, and conformers are shown in **Table S1**  Click here for additional data file
Genes (2304): AAMDC ABCD3 ABCE1 ABCF1 ABHD12 ABHD14A ABHD17C ABI1 ABI2 ABRACL ACAP2 ACAT2 ACBD3 ACBD5 ACOT7 ACSL3 ACTR2 ACTR3 ACTR6 ACYP1 ADA ADAM10 ADAM17 ADAM9 ADAR ADIRF ADNP ADNP2 ADRM1 ADSL ADSS2 AFF4 AGAP1 AGFG1 AGPAT5 AGT AHCTF1 AIMP2 AIP AK1 AK2 AKAP11 AKAP8L AKIRIN1 AKR1A1 AKR1B1 ALCAM ALDH3A1 ALDOA ALG8 ALKBH7 ALYREF AMD1 ANAPC11 ANAPC15 ANAPC16 ANK2 ANKIB1 ANKRD11 ANKRD12 ANKRD17 ANP32A ANP32B ANP32E ANXA1 ANXA2 ANXA2R ANXA5 AP1G1 AP1S1 AP1S2 AP2M1 AP2S1 APC API5 APOE APP APPBP2 APRT ARAP2 ARCN1 ARF1 ARFGAP3 ARFGEF1 ARFIP1 ARGLU1 ARHGAP11A ARHGAP12 ARHGAP18 ARHGAP21 ARHGAP42 ARHGAP5 ARHGEF12 ARHGEF2 ARHGEF7 ARID1B ARID4B ARID5B ARIH1 ARL2 ARL2BP ARL3 ARL4A ARL4C ARL4D ARL6IP1 ARL6IP4 ARL8A ARL8B ARMCX1 ARMCX3 ARMCX6 ARPC1B ARPC2 ARPC3 ARPC5 ARRDC3 ASAH1 ASAP2 ASCL1 ASF1A ASF1B ASH1L ASPH ASPM ASRGL1 ATAD2 ATF4 ATF7IP ATL2 ATMIN ATOX1 ATP13A3 ATP1B1 ATP2A2 ATP2B1 ATP6AP2 ATP6V0B ATP6V0E1 ATP6V0E2 ATP6V1B2 ATP6V1F ATRAID ATRN ATRX ATXN2 ATXN7L3B AURKA AURKAIP1 AURKB AZGP1 B2M B3GAT3 B4GALT5 BAALC BABAM1 BACH1 BAD BAG1 BAG5 BAG6 BAMBI BANF1 BAX BAZ1B BAZ2B BBLN BCAN BCAP31 BCAT1 BCHE BCL2L12 BCL7A BCL7C BCLAF1 BEX1 BICD1 BID BIRC5 BIRC6 BLOC1S1 BLOC1S4 BLOC1S6 BLVRA BLVRB BMPR2 BOD1 BOD1L1 BPNT2 BRCA2 BRD7 BRI3 BRWD1 BSG BST2 BTBD1 BTBD3 BTG1 BTG2 BTG3 BUB1 BUB1B BUB3 BUD31 BZW1 C11orf24 C12orf57 C12orf76 C19orf53 C1orf122 C1orf35 C1orf53 C1orf54 C21orf58 C3orf38 C6orf62 CACNA2D1 CACNG8 CACYBP CADM1 CALM1 CALM2 CALM3 CALU CAMK2D CAMK2N1 CAMSAP2 CANX CAPG CAPRIN1 CAPZA2 CAPZB CARHSP1 CASK CASP3 CAV1 CAV2 CBFB CBR1 CBR3 CBX1 CBX3 CBX4 CBX5 CCDC102B CCDC112 CCDC124 CCDC167 CCDC18 CCDC28B CCDC34 CCDC47 CCDC50 CCDC6 CCDC88A CCDC90B CCL2 CCNA2 CCNB1 CCNB2 CCND1 CCND2 CCP110 CCT3 CCT4 CD151 CD163L1 CD164 CD320 CD44 CD46 CD59 CD63 CD70 CD81 CD9 CD99 CDC20 CDC25B CDC25C CDC27 CDC37L1 CDC42BPA CDC45 CDC50A CDCA2 CDCA3 CDCA8 CDH2 CDH6 CDK1 CDK13 CDK2AP2 CDK5 CDK6 CDKN1A CDKN1B CDKN2A CDKN3 CDV3 CDYL CEBPB CELF1 CELF2 CEND1 CENPA CENPE CENPF CENPH CENPK CENPM CENPN CENPQ CENPU CENPV CENPW CEP15 CEP170 CEP350 CEP70 CEP85L CEP95 CFAP410 CFD CFL1 CFLAR CHCHD10 CHCHD2 CHCHD5 CHCHD6 CHD2 CHD4 CHD7 CHD9 CHI3L1 CHKA CHLSN CHML CHMP2A CHMP4A CIAO2A CIAO2B CIB1 CIRBP CISD1 CISD2 CISD3 CIT CITED1 CITED2 CKAP2 CKAP2L CKAP5 CKB CKLF CKS1B CKS2 CLCN3 CLDN10 CLEC11A CLIC1 CLIP1 CLPP CLPX CLSPN CLTA CLTC CLU CMPK1 CMSS1 CMTM3 CMTM6 CMTM7 CNIH1 CNIH4 CNKSR3 CNN2 CNPY2 CNR1 COA1 COA3 COL14A1 COL1A2 COL4A1 COL4A2 COL6A1 COL9A3 COLGALT2 COMMD1 COMMD3 COMMD4 COMMD5 COMMD6 COPA COPB1 COPB2 COPE COPRS COPS2 COPS6 COQ10B CORO2B COTL1 COX14 COX17 COX20 COX4I1 COX6A1 COX6B1 COX6C COX7A2 COX7B COX7C COX8A COXFA4 CPEB4 CPNE1 CPNE2 CRABP2 CREB1 CREBBP CRIP2 CRYAB CSDE1 CSE1L CSNK1G3 CSNK2A1 CSNK2A2 CSNK2B CSRP2 CST3 CSTA CSTB CSTF2T CSTF3 CTBP2 CTCF CTDSPL2 CTR9 CTSC CTTNBP2NL CTXN1 CUL1 CUL2 CUL3 CUL4B CUL5 CUTA CWC22 CXXC5 CYB5A CYB5D2 CYB5R3 CYC1 CYCS CYFIP1 CYP1B1 CYRIB CZIB DAD1 DBF4 DBI DCBLD2 DCK DCLK1 DCTN1 DCTN2 DCTN3 DCTPP1 DCUN1D1 DCX DCXR DDAH2 DDIT3 DDIT4 DDRGK1 DDT DDX17 DDX21 DDX39A DDX3X DDX3Y DDX42 DDX5 DDX6 DECR1 DEF8 DEK DEPDC1 DESI2 DEXI DGUOK DHPS DHRS4L2 DHRSX DHX15 DHX40 DHX9 DIDO1 DKK3 DLGAP5 DMTF1 DNAJA1 DNAJA2 DNAJB6 DNAJB9 DNAJC1 DNAJC10 DNAJC21 DNAJC9 DNMT1 DNPH1 DNTTIP1 DOCK4 DPCD DPY19L1 DPYSL3 DR1 DSEL DST DTD1 DTL DTNA DTWD1 DTYMK DUOX1 DUSP4 DUSP6 DUT DYNC1H1 DYNC1LI2 DYNC2I2 DYNLL1 DYNLL2 DYNLRB1 DYNLT1 DYNLT2B DYNLT3 DYRK1A EBNA1BP2 EBP EBPL ECH1 ECHS1 ECI1 ECT2 EDF1 EEA1 EEF1A1 EEF1A2 EEF1B2 EEF2 EGFL7 EGFR EGR1 EHBP1 EID1 EIF1AY EIF2A EIF2AK1 EIF2AK2 EIF3A EIF3D EIF3E EIF3H EIF3K EIF4A2 EIF4B EIF4EBP1 EIF4G2 EIF4G3 EIF5 EIF5A EIF6 ELAVL1 ELAVL3 ELK4 ELOF1 ELP2 EMC10 EMC3 EMC4 EMC6 EMC8 EMC9 EMP2 EMP3 ENAH ENO1 ENSA ENY2 EP300 EPC1 EPC2 EPHX1 EPM2AIP1 EPN2 EPRS1 EPS15 ERCC6L2 ERGIC3 ERH ERI3 ESCO1 ESF1 ETF1 ETFA ETFB ETHE1 ETNK1 ETV1 EXOC4 EXOC5 EXOSC4 EXOSC6 EXOSC8 EZH2 F12 FABP7 FAM107B FAM110B FAM120A FAM162A FAM168B FAM171B FAM177A1 FAM181B FAM199X FAM3C FAM76B FAM89B FAM91A1 FASN FAT3 FBL FBXO11 FBXW11 FDFT1 FDPS FEM1B FER FEZ2 FGFBP3 FGFR1OP2 FHL1 FIBP FILIP1L FKBP11 FKBP3 FMNL2 FMR1 FNDC3A FNDC3B FOXJ3 FOXM1 FOXN2 FOXO3 FREM2 FTH1 FTL FUNDC2 FUS FXR1 FXYD5 FXYD6 FYN FYTTD1 FZD3 FZD7 G2E3 G3BP1 G3BP2 G6PC3 GABARAPL2 GABBR2 GADD45GIP1 GALNT1 GAMT GAP43 GAPDH GAPVD1 GAS1 GAS2L3 GAS7 GATAD1 GATAD2B GATM GCHFR GCLM GDF15 GDI1 GET1 GET3 GFM1 GFPT1 GFUS GGH GIGYF2 GINS2 GLCCI1 GLCE GLG1 GLO1 GLRX5 GLS GLYR1 GMNN GMPS GNA11 GNAI3 GNAQ GNAS GNB1 GNB4 GNG11 GNG4 GNG5 GNG7 GOLGA7 GOLGB1 GOLIM4 GOLM1 GOLM2 GPAA1 GPBP1 GPC1 GPM6A GPM6B GPNMB GPRC5B GPS1 GPSM2 GPX4 GRIA3 GSK3B GSPT1 GSTA4 GSTK1 GSTM3 GSTO1 GSTP1 GSTZ1 GTF2A1 GTF2A2 GTF2I GTF3A GTF3C6 GTSE1 GUK1 GULP1 GYPC H1-0 H1-10 H2AC20 H2AC6 H2AZ1 H2AZ2 H2BC9 H3-3A H3-3B H4C3 HADHA HAGH HAPSTR1 HAUS1 HAX1 HBS1L HCCS HDAC2 HDDC2 HDGF HDIP1 HECTD1 HECTD4 HELZ HERPUD1 HES4 HES6 HEY1 HIF1A HIGD2A HINT1 HINT2 HIPK1 HIPK2 HIRIP3 HLA-A HLA-C HMGB1 HMGB2 HMGB3 HMGCR HMGCS1 HMGN1 HMGN2 HMGN3 HMMR HNRNPA1 HNRNPA2B1 HNRNPA3 HNRNPAB HNRNPD HNRNPDL HNRNPF HNRNPH3 HNRNPK HNRNPM HNRNPR HNRNPU HOOK3 HOPX HP1BP3 HRK HSBP1 HSBP1L1 HSD11B1L HSD17B10 HSD17B11 HSD17B12 HSDL1 HSP90AA1 HSP90AB1 HSP90B1 HSPA13 HSPA4 HSPA5 HSPA8 HSPA9 HSPB1 HSPD1 HSPH1 HTATSF1 HTRA1 HUWE1 IBTK ID1 ID2 ID3 ID4 IDH1 IDH2 IDI1 IDS IER5 IER5L IFI27L1 IFI27L2 IFIT1 IFITM2 IFITM3 IFRD1 IFT25 IFT27 IFT43 IGF2BP3 IGFBP2 IGFBP3 IGFBP5 IGFBP6 IGFBP7 IL10RB IL6ST ILF2 ILK IMMP1L IMMT INO80D INO80E INSIG1 IPO5 IPO7 IQCB1 IQCK IRF2BP2 IRS2 ISCA2 ISCU ISG15 ISOC2 ITCH ITGA3 ITGA6 ITGAE ITGAV ITGB1 ITGB1BP1 ITGB3BP ITGB8 ITM2B ITM2C ITPRID2 JAG1 JMJD1C JMY JOSD2 JTB JUN JUND KANK1 KANSL1 KAT6A KCMF1 KCNQ2 KCTD3 KDM1A KDM5A KDM6A KDSR KHDRBS1 KHDRBS3 KIDINS220 KIF14 KIF1A KIF1B KIF20A KIF20B KIF21A KIF22 KIF23 KIF2C KIF4A KIF5B KIF5C KITLG KLF13 KLF3 KLF7 KLHDC8A KLHL24 KLHL28 KLHL8 KLHL9 KMT2A KMT2C KNSTRN KPNA2 KPNA4 KRABD1 KRT16 KRT17 KRT8 KTN1 KXD1 LAGE3 LAMA4 LAMC1 LAMP1 LAMP5 LAMTOR1 LAMTOR2 LAMTOR4 LAMTOR5 LAP3 LAPTM4A LAPTM4B LARP4 LARP7 LBR LDHA LDHB LDLRAD3 LEMD1 LEO1 LEPROT LEPROTL1 LGALS1 LGALS3 LHX2 LIMA1 LIMS1 LMAN2 LMNB1 LMO4 LPGAT1 LPIN2 LRATD1 LRP6 LRPAP1 LRPPRC LRR1 LRRC58 LRRTM3 LSM1 LSM10 LSM2 LSM3 LSM4 LSM5 LSM7 LTN1 LY6E LY96 LYAR LYPLA2 LYST MACF1 MACROH2A1 MAD2L1 MAD2L2 MAFB MAFG MAGED1 MAGED2 MAGEF1 MAGOH MAGOHB MALSU1 MAML2 MAN1A2 MANBAL MANF MAP1A MAP1B MAP2 MAP2K2 MAP3K1 MAP3K2 MAP4 MAP4K3 MAP4K4 MAPK1 MAPK6 MAPRE1 MAPT MARCKS MARCKSL1 MARK3 MBD2 MBNL1 MCL1 MDFI MDH2 MDK MDM2 ME2 MEA1 MECP2 MED13 MED13L MED19 MEF2A MEIS2 METRN METTL5 METTL9 MEX3A MEX3C MFN1 MFSD12 MGMT MGST1 MGST2 MGST3 MIA3 MIB1 MICOS10 MICOS13 MICU3 MIEN1 MIF MIS18A MIS18BP1 MKI67 MKKS MKLN1 MKRN1 MLEC MLF2 MLLT11 MMP16 MNS1 MOB1A MOB1B MORC3 MORF4L1 MORF4L2 MOSPD2 MPDU1 MPDZ MPG MRPL11 MRPL12 MRPL13 MRPL14 MRPL15 MRPL17 MRPL18 MRPL20 MRPL21 MRPL22 MRPL23 MRPL24 MRPL27 MRPL28 MRPL32 MRPL36 MRPL37 MRPL40 MRPL41 MRPL51 MRPL52 MRPL54 MRPL55 MRPS11 MRPS12 MRPS14 MRPS15 MRPS16 MRPS18B MRPS18C MRPS21 MRPS26 MRPS33 MRPS34 MRPS6 MRPS7 MSH2 MSH6 MSI2 MSRB1 MT-CO2 MT-CO3 MT-CYB MT-ND1 MT-ND2 MT-ND4 MT-ND5 MT1E MT1F MT1M MT1X MT2A MT3 MTCL2 MTDH MTIF3 MTMR2 MTSS1 MTX1 MUC12 MXD3 MXD4 MXRA7 MYBL1 MYBL2 MYC MYEF2 MYG1 MYH9 MYL12A MYL6 MYL6B MYLK MYO10 MYO5A MZT1 MZT2A MZT2B N4BP2L2 NAA10 NAA25 NAA38 NABP2 NAE1 NAP1L1 NARS1 NASP NAT10 NAV1 NAV2 NCAM1 NCAN NCAPH NCK1 NCK2 NCKAP1 NCOA1 NDC80 NDRG2 NDUFA1 NDUFA11 NDUFA12 NDUFA13 NDUFA2 NDUFA3 NDUFA6 NDUFA8 NDUFA9 NDUFAB1 NDUFAF3 NDUFB1 NDUFB10 NDUFB2 NDUFB4 NDUFB7 NDUFB9 NDUFC1 NDUFC2 NDUFS1 NDUFS4 NDUFS5 NDUFS6 NDUFS7 NDUFS8 NDUFV3 NEDD4 NEDD8 NEK2 NELFE NENF NES NETO2 NFAT5 NFIA NFIX NGFR NHLRC2 NHP2 NIBAN1 NICOL1 NINJ1 NIP7 NIPBL NKAIN3 NLGN1 NLN NMB NMD3 NME1 NME4 NMRAL1 NMU NOL11 NOL7 NOP10 NOP16 NOP56 NOPCHAP1 NOS1AP NOSIP NOTCH1 NOVA1 NPAS3 NPC2 NPDC1 NPM1 NPM3 NPTN NQO1 NR1D2 NR2F6 NRBF2 NREP NRIP1 NRP2 NSF NSFL1C NSRP1 NT5C NT5C3B NTHL1 NTPCR NUBP1 NUBP2 NUCB2 NUCKS1 NUCLEOLIN NUDC NUDCD2 NUDT1 NUDT14 NUDT16L1 NUDT21 NUDT4 NUDT5 NUF2 NUFIP2 NUP153 NUP50 NUP93 NUPR1 NUS1 NUSAP1 OAZ1 OAZ2 OCIAD2 ODC1 OGT OIP5 OLFM1 OLIG1 OLIG2 OPA1 ORMDL2 OSTM1 OTUD7B OXR1 PA2G4 PABPC1 PABPC4 PAFAH1B2 PAFAH1B3 PAG1 PAIP1 PAK2 PALLD PANK3 PAPSS1 PARG PARK7 PARP1 PAX6 PAXBP1 PBK PBRM1 PBX1 PCBP1 PCBP2 PCBP4 PCDH17 PCDH9 PCF11 PCGF5 PCMT1 PCNA PCSK1N PCSK2 PDCD2 PDCD5 PDCD6 PDCD7 PDCL PDE4B PDE4DIP PDGFRA PDIA4 PDLIM1 PDLIM2 PDLIM4 PDLIM5 PDLIM7 PDPK1 PDPN PDS5A PDS5B PDZD11 PEAK1 PEBP1 PEG10 PEMT PERP PET100 PFDN4 PFDN5 PFN1 PGAM1 PGAP1 PGLS PGM3 PGP PGRMC2 PHB1 PHF10 PHF19 PHF3 PHF6 PHKB PHLDA1 PHLDA2 PHPT1 PHYH PHYHD1 PIAS2 PIF1 PIH1D1 PIK3C3 PIK3R1 PIK3R3 PIM3 PIN1 PIN4 PITPNB PJA2 PKIB PKIG PKM PKN2 PLAC9 PLCB1 PLEC PLEKHA3 PLEKHJ1 PLEKHO1 PLK1 PLP2 PMAIP1 PMEPA1 PMF1 PMP22 PMVK PNKD PNMA1 PNMA2 PNPLA8 PNRC1 POC1A POLD2 POLE3 POLE4 POLR2B POLR2E POLR2G POLR2I POLR2J POLR2J3 POLR2K POLR2L POLR3GL POLR3K POMP PON2 POP4 POP5 POP7 POSTN POU3F3 PPA2 PPAT PPCS PPDPF PPIB PPIC PPIE PPIG PPIH PPIL4 PPP1CA PPP1CB PPP1CC PPP1R12A PPP1R14A PPP1R14B PPP1R14C PPP1R16A PPP1R7 PPP2CB PPP2R2D PPP2R5A PPP2R5E PPP3CA PPP4C PQBP1 PRADC1 PRC1 PRCP PRDX1 PRDX2 PRDX4 PRDX5 PRDX6 PREPL PREX1 PRKACB PRKAR1A PRKCA PRKDC PRMT1 PRMT2 PRNP PROX1 PRP4K PRPF3 PRPF4 PRPSAP1 PRR11 PRR13 PRRC2B PRRC2C PRTFDC1 PRUNE2 PRXL2A PSAT1 PSD3 PSIP1 PSMA1 PSMA3 PSMA4 PSMA7 PSMB1 PSMB2 PSMB3 PSMB5 PSMB6 PSMB7 PSMB9 PSMC1 PSMC2 PSMC3 PSMC5 PSMD12 PSMD14 PSMD4 PSMD7 PSMD8 PSME1 PSME2 PSMG1 PSMG3 PSMG4 PSRC1 PSTK PTAR1 PTBP2 PTBP3 PTEN PTGES3 PTGR1 PTMA PTMS PTN PTP4A2 PTPN1 PTPRA PTPRD PTPRZ1 PTRHD1 PTS PTTG1 PUM1 PUM2 PURA PURB QDPR QKI QPRT QSER1 R3HDM2 RAB10 RAB13 RAB14 RAB21 RAB22A RAB2A RAB34 RAB3GAP2 RAB3IP RAB4A RAB5A RAB6A RAB8B RAB9A RABAC1 RABGAP1 RAC1 RAC3 RACGAP1 RAD21 RAD23A RAD23B RAD51AP1 RAD51C RALB RALBP1 RALGAPA1 RALGAPB RALY RAMP1 RAN RANBP1 RANBP2 RANGRF RAP1B RASA1 RB1 RB1CC1 RBBP6 RBFOX2 RBIS RBL2 RBM12 RBM12B RBM22 RBM25 RBM26 RBM27 RBM33 RBM39 RBM8A RBMS1 RBP1 RBPJ RBX1 RCN2 RCOR3 RDX REEP4 REPIN1 RER1 RERE RESF1 REV3L RFC2 RFX3 RFX7 RFXANK RHBDD2 RHEB RHNO1 RHOA RHOBTB3 RHOC RHOJ RHOQ RICTOR RIF1 RIOK3 RIT2 RMND1 RMND5A RNASEH2A RNASEH2C RND2 RND3 RNF10 RNF111 RNF13 RNF181 RNF187 RNF5 RNPS1 RO60 ROCK1 ROCK2 ROMO1 RPA2 RPA3 RPAIN RPAP3 RPF2 RPL10A RPL11 RPL12 RPL13 RPL13A RPL14 RPL15 RPL19 RPL21 RPL22 RPL22L1 RPL23 RPL23A RPL24 RPL26 RPL26L1 RPL27 RPL27A RPL28 RPL29 RPL30 RPL31 RPL32 RPL34 RPL35 RPL35A RPL36 RPL36A RPL36AL RPL37 RPL37A RPL38 RPL39L RPL4 RPL41 RPL5 RPL6 RPL7 RPL7A RPL8 RPLP1 RPLP2 RPN2 RPP40 RPS10 RPS12 RPS13 RPS14 RPS16 RPS17 RPS18 RPS19BP1 RPS20 RPS23 RPS24 RPS26 RPS27 RPS27A RPS27L RPS29 RPS3 RPS4X RPS4Y1 RPS5 RPS6 RPS6KB1 RPS8 RRBP1 RRM2 RTF1 RTN4 RUFY3 RUVBL2 S100A10 S100A11 S100A13 S100A16 S100A2 S100A4 S100A6 S100A8 S100A9 S100B SAA1 SAA2 SACK1D SACS SAE1 SAFB SALL1 SAP18 SAP30 SAPCD2 SAT1 SAT2 SBNO1 SCAF11 SCAND1 SCARB2 SCD SCG2 SCG3 SCRG1 SDC2 SDCBP SDF2L1 SDF4 SDHB SDHC SDSL SEC11C SEC13 SEC14L1 SEC31A SEC61B SEC61G SEC62 SECISBP2L SEMA5A SEMA6A SEMA6D SENP6 SEPHS2 SERF2 SERINC1 SERINC2 SERINC3 SERINC5 SERPINB6 SERPINE2 SET SETD2 SETX SEZ6L2 SF3B1 SF3B3 SF3B5 SFPQ SFT2D1 SGCE SGK1 SH3BGRL SH3BGRL3 SH3BP4 SH3GLB1 SH3KBP1 SHC1 SHF SHISA4 SHPRH SIAH1 SIGIRR SIPA1L1 SIPA1L2 SIVA1 SKA2 SKIC8 SKP1 SLAIN2 SLC25A11 SLC25A25 SLC25A3 SLC25A33 SLC25A4 SLC25A5 SLC25A6 SLC2A13 SLC35B1 SLC38A2 SLC39A6 SLC3A2 SLC4A7 SLC7A8 SLIRP SLK SLX9 SMAD2 SMAD4 SMAD5 SMARCA1 SMARCA5 SMARCB1 SMARCC1 SMARCD1 SMC2 SMC3 SMC4 SMC6 SMCHD1 SMG1 SMG7 SMIM19 SMIM7 SMU1 SMURF2 SNAPC1 SNAPC5 SNAPIN SNF8 SNRK SNRNP25 SNRPB SNRPB2 SNRPC SNRPD1 SNRPD2 SNRPE SNRPG SNRPN SNTG1 SNX1 SNX13 SNX27 SNX3 SNX4 SNX9 SOCS2 SOCS4 SOD1 SOD2 SOS1 SOX11 SOX2 SOX4 SOX6 SOX9 SP3 SPAG5 SPAG7 SPAG9 SPARC SPARCL1 SPAST SPATA6 SPATC1L SPATS2L SPC25 SPCS2 SPDL1 SPECC1 SPEN SPIRE1 SPOP SPRED1 SPRY1 SPRY2 SPRY4 SPTAN1 SPTBN1 SQSTM1 SRA1 SRD5A3 SRFBP1 SRGAP2 SRI SRP14 SRP68 SRP9 SRPK2 SRPX SRR SRRM2 SRSF1 SRSF6 SRSF7 SRSF9 SSBP1 SSBP4 SSH2 SSNA1 SSR1 SSR2 SSR4 SSRP1 ST3GAL5 ST3GAL6 STAG2 STAM STAM2 STC1 STIM2 STIP1 STK17A STK39 STMN1 STMN4 STOML2 STRAP STRN STT3B STX10 STX12 STX16 STXBP3 SUB1 SUCLG1 SUCO SUMO3 SUPT16H SUPT20H SURF1 SURF2 SUZ12 SVIL SWI5 SYMPK SYNCRIP SYNGR1 SYNM SYT11 TACC3 TAF10 TAF12 TAF7 TAGLN3 TALDO1 TANC1 TAOK1 TARS1 TASOR TASOR2 TAX1BP1 TBC1D15 TBC1D23 TBCB TBL1XR1 TCEA2 TCEA3 TCEAL4 TCEAL8 TCF12 TCF4 TCP1 TDG TEAD1 TECR TENM2 TERF1 TERF2 TERF2IP TESC TET1 TFCP2 TFDP2 TFPT TGIF1 TGOLN2 THSD7A THUMPD1 THY1 TIA1 TIMM10 TIMM13 TIMM17B TIMM50 TIMM8B TIMM9 TIMP1 TIMP2 TIMP4 TJP1 TK1 TLCD1 TLE1 TLE5 TLK1 TLK2 TM4SF1 TM7SF2 TM9SF3 TMA7 TMED1 TMED3 TMED9 TMEM106B TMEM106C TMEM131 TMEM132B TMEM134 TMEM147 TMEM14A TMEM14B TMEM158 TMEM179B TMEM203 TMEM205 TMEM219 TMEM233 TMEM258 TMEM47 TMEM54 TMEM59 TMEM70 TMEM9 TMEM97 TMEM98 TMF1 TMPO TMSB10 TMSB15A TMSB4X TMT1B TMTC3 TMX3 TMX4 TNC TNFAIP2 TNFRSF12A TNKS TNNT1 TNPO1 TNRC6A TNRC6B TOB1 TOMM20 TOMM5 TOMM7 TOP1 TOP2A TOP2B TOPORS TOR1AIP1 TOR1AIP2 TP53BP2 TPD52L1 TPGS1 TPI1 TPM1 TPM4 TPPP3 TPRG1 TPRKB TPT1 TPX2 TRA2A TRAPPC1 TRAPPC10 TRAPPC2L TRAPPC3 TRAPPC4 TRAPPC6A TRIB2 TRIM24 TRIM36 TRIM9 TRIO TRIP11 TRIP12 TRIP6 TRMT112 TROAP TRPM7 TRPS1 TSC22D1 TSC22D4 TSEN15 TSLIG1 TSN TSNAX TSPAN3 TSPAN5 TSPO TSR3 TSTD1 TTC14 TTC19 TTC3 TTYH1 TUBA1A TUBA1B TUBA1C TUBB TUBB2A TUBB2B TUBB4B TUBB6 TUBG1 TULP4 TUSC2 TUSC3 TWF1 TXN TXN2 TXNDC17 TXNL1 TXNRD1 TYMS UBA1 UBA2 UBA6 UBAC1 UBALD2 UBAP2L UBB UBC UBE2C UBE2D1 UBE2D2 UBE2H UBE2I UBE2J1 UBE2L3 UBE2L6 UBE2M UBE2N UBE2R2 UBE2S UBE2T UBE2V2 UBE3A UBFD1 UBL3 UBL5 UBL7 UBN1 UBR1 UBR3 UBR5 UBTF UCHL1 UCHL3 UGP2 UHMK1 UPF3A UPP1 UQCC2 UQCR10 UQCRB UQCRC1 UQCRFS1 UQCRH UQCRQ URI1 UROD UROS USO1 USP1 USP10 USP14 USP3 USP33 USP34 USP47 USP7 USP9X UTP14A UTP20 UTRN UVRAG VAPA VAPB VAV3 VBP1 VCP VCPIP1 VDAC1 VDAC3 VEGFA VEZF1 VGLL4 VIM VKORC1L1 VLDLR VMP1 VPS13C VPS25 VPS29 VPS35 VPS37A VRK1 WAC WASL WDR26 WDR47 WDR48 WDR75 WIPF1 WIPI2 WNK1 XIAP XPO1 XPOT XRCC5 XRCC6 XRN1 XRN2 YBEY YBX1 YBX3 YEATS2 YES1 YIPF4 YJU2B YPEL5 YTHDF3 YWHAB YWHAH YWHAQ YWHAZ YY1 ZBED11 ZBTB1 ZBTB10 ZBTB11 ZBTB20 ZBTB21 ZBTB38 ZBTB41 ZC3H14 ZC3H18 ZC3H7A ZC3H8 ZCCHC24 ZCCHC7 ZCRB1 ZDHHC12 ZDHHC4 ZEB1 ZEB2 ZFAND5 ZFAND6 ZFC3H1 ZFHX3 ZFP36L1 ZFP36L2 ZFPM1 ZFYVE16 ZFYVE21 ZKSCAN1 ZMAT5 ZMIZ1 ZMYM4 ZMYND11 ZNF121 ZNF148 ZNF207 ZNF217 ZNF260 ZNF292 ZNF37A ZNF428 ZNF462 ZNF506 ZNF519 ZNF521 ZNF593 ZNF638 ZNF644 ZNF652 ZNF655 ZNF704 ZNF706 ZNF708 ZNF770 ZNF791 ZNF800 ZNF91 ZNHIT1 ZNHIT3 ZNRF1 ZRANB1 ZSCAN29 ZSWIM7 ZWINT ZYX
